Paper: PMC9810317
Gene lists read by software from the paper's tables and supplementary files (Rummagene). Names were converted to human gene symbols, whatever the organism studied; row order is not kept.

Column: APJCP-23-3083.nxml--Antibody
Caption: polarization and MEM formation were investigated. For analysis, 1×105 cells were stained with antibodies (**Table 1**)  Antibodies Used to Analyze Surface Markers of MQsCD80CD86CD163CD206CD1c (BDCA)CD68CD39CD14CD11b
Genes (7): CD80, CD68, CD163, ENTPD1, MRC1, CD86, CD14
